Gene lists read by software from the paper's tables and supplementary files (Rummagene). Names were converted to human gene symbols, whatever the organism studied; row order is not kept.

Genes (11): ERCC1, DPYD, ABCB1, GSTP1, ERCC2, CES2, UGT1A1, TYMS, CYP3A4, TOP1, ABCG2
Column: 92-6602330a.nxml--Unnamed_0

Paper: PMC2361854
